Paper: PMC11830460
Source: Rummagene, which extracts columns of genes from supplementary tables. Genes are given as human symbols even where the study used another organism, and not in the table's order.

Column: VCO-23-20-s002.docx-0-Target
Genes (7): ADAMTSL3 B2M GPC6 MYH2 PPIA TNN VIT

Column: VCO-23-20-s001.xlsx-Table_S4_CCM_Correlation-Unnamed_0
Genes (18): ADGRE2 CARD11 CD22 CDA CENPU F5 FOXS1 KIF26B KLK2 MS4A7 RGSL1 SFRP2 STEAP2 TM4SF18 TRANK1 TSGA10IP UCHL1 VAV1

Column: VCO-23-20-s001.xlsx-Table_S6_CMM_Correlation-Unnamed_0
Genes (13): ADGRD1 CDC42EP2 DACH1 DNAJC27 ERI3 LAPTM4B LRBA LRRN4 PRRG1 RBP4 SLC31A1 SNX32 TMEM88
